Gene lists read by software from the paper's tables and supplementary files (Rummagene). Names were converted to human gene symbols, whatever the organism studied; row order is not kept.

Genes (703): AAK1, ABCB1, ABCG1, ABCG2, ABHD5, ABTB2, ACE2, ACHE, ACOX1, ACSL5, ADAM10, ADAM17, ADGRF4, ADH1A, ADH1B, ADH1C, ADH4, ADH5, ADH6, ADH7, ADM, ADPRM, AFAP1L1, AGPAT1, AGPAT2, AGPAT3, AGPAT4, AGPAT5, AGR2, AIFM2, AKR1B10, AKR1C3, ALDH3A1, ALDH3B1, ALDH3B2, ALDOB, ALDOC, ALOX12, ALOX12B, ALOX15, ALOX15B, ALOX5, ALPI, AMACR, AMFR, ANKRD22, ANPEP, ANXA13, AOC1, AOC2, AOC3, AOX1, APCDD1, APH1A, APH1B, APOBEC3B, AQP7, AREG, ARHGEF18, ARHGEF4, ARL4A, ARNT2, ARRB1, ARRB2, ARSA, ASRGL1, ASS1, ATF3, ATOSB, ATP1B3, ATP6V0D1, AXIN2, AZGP1, B2M, BCAS1, BCL10, BCL2, BDKRB2, BEX1, BEX2, BIRC3, BMP2, C1orf116, C2CD2L, C4A, CA12, CA4, CAP2, CAPN8, CARD9, CBR1, CBR3, CCDC68, CCL20, CCL23, CCNG2, CCR8, CD24, CD44, CDA, CDH1, CDH17, CDH18, CDIPT, CDKN1A, CDS1, CDS2, CEACAM1, CENPF, CEP112, CEPT1, CGN, CHAT, CHKA, CHKB, CHMP1B, CHPT1, CIT, CKB, CLCN2, CLDN23, CLDN3, CLDN4, CLDN7, CLIC4, CLIC5, CLIP2, CLRN3, CNGA1, CNTN1, COBL, COL17A1, COMT, CPE, CPM, CRACD, CRLS1, CRYBG2, CTDSP2, CTSA, CTSE, CXADR, CYP2B6, CYP2C19, CYP2C8, CYP2C9, CYP2E1, CYP2J2, CYP2U1, CYP3A5, CYP3A7, CYP4F2, CYP4F3, CYP4F8, DAPK2, DAZL, DBH, DCT, DDC, DEDD2, DEFB1, DGKA, DGKB, DGKD, DGKE, DGKG, DGKH, DGKI, DGKK, DGKQ, DGKZ, DHRS9, DIO3, DIRAS3, DLGAP1, DLK1, DLL1, DLL4, DMBT1, DNER, DOCK5, DPH1, DPP3, DSC2, DSP, DST, DTL, DTX1, DTX2, DTX4, DUSP5, DYNC2H1, DYRK2, EDN2, EDN3, EFNA1, EGLN3, EHF, ELF3, ELF4, EMP1, ENPP1, ENTPD6, EPB41L4B, EPCAM, EPHA2, EPHA4, EPHB3, EPHX2, EPS8, EPS8L3, EPSTI1, ERBB3, ESRP1, ETNK1, ETNK2, ETNPPL, EZR, F2RL1, F3, FABP1, FAH, FAHD1, FANCL, FBXO32, FCGBP, FERMT1, FGFR3, FGFR4, FGL1, FHL2, FMNL2, FMO5, FOSL2, FSTL1, FXYD3, GAREM1, GBP3, GCNT3, GDA, GDPD2, GEM, GGA2, GGT1, GGT5, GGTLC2, GIPC1, GK, GNA11, GNG12, GNPAT, GOT1, GOT1L1, GOT2, GPA33, GPAM, GPAT2, GPAT3, GPAT4, GPCPD1, GPD1, GPD1L, GPD2, GPRC5A, GPX1, GPX2, GPX3, GPX5, GPX6, GPX7, GPX8, GRAMD1A, GRK4, GSDMB, GSTZ1, GTF2H5, GUCA2A, GZMA, H1-2, H2AC6, H2BC5, H3C10, H4C8, HACD1, HDAC9, HGD, HIGD1A, HK2, HMGA1, HMGCS2, HMOX1, HNF4A, HPD, HPGD, HPGDS, HS6ST1, HSD17B2, ICA1, ID3, IFNGR2, IFNLR1, IGF1R, IGFBP4, IGSF3, IGSF9, IL10RB, IL17RD, IL2RG, IL32, IL4I1, IRF9, ISG15, ISG20, ITCH, ITLN1, IVNS1ABP, JAG1, JAG2, JMJD7-PLA2G4B, JPT1, JUNB, JUND, KATNA1, KCNK1, KIF12, KIF26B, KLF5, KLF6, KLHL13, KMO, KRT18, KRT19, KRT20, KRT8, LAMA1, LAMB3, LAMC2, LARGE1, LCAT, LCLAT1, LCN2, LDHB, LEFTY2, LGALS4, LGR5, LHFPL2, LIFR, LIPH, LITAF, LMO7, LOC102724197, LPCAT1, LPCAT2, LPCAT3, LPCAT4, LPGAT1, LPIN1, LPIN2, LPIN3, LRATD1, LRP4, LRRC19, LRTOMT, LTA4H, LTC4S, LTK, LYPLA1, LYPLA2, MAL2, MALL, MAOA, MAOB, MAP1B, MAP1LC3B, MAP2K5, MAPK3, MAPK6, MBOAT1, MBOAT2, MBOAT7, MDFIC, MELTF, MEN1, MEP1A, MET, MGAT4A, MGLL, MGST1, MIB1, MIB2, MICAL2, MIF, MISP, MKI67, MKRN1, MME, MMP14, MPP3, MUC13, MXI1, MYB, MYLK, NAAA, NCSTN, NDFIP2, NEDD9, NEURL1, NEURL1B, NGF, NHERF1, NHERF4, NKX3-2, NOTCH1, NPNT, NPY, NR4A1, NT5C3A, NUMB, OAS1, OCLN, OLFM4, OSGIN1, OSTM1, P2RY2, P4HA2, PADI2, PAPPA, PARD6B, PARP12, PAX8, PCK1, PCYT1A, PCYT1B, PCYT2, PDE1A, PDE9A, PDGFA, PDXP, PDZK1IP1, PEMT, PEX26, PGS1, PHC3, PHOSPHO1, PI3, PIGR, PIMREG, PISD, PITPNC1, PKIB, PLA1A, PLA2G10, PLA2G12A, PLA2G12B, PLA2G15, PLA2G1B, PLA2G2A, PLA2G2C, PLA2G2D, PLA2G2E, PLA2G2F, PLA2G3, PLA2G4A, PLA2G4B, PLA2G4C, PLA2G4D, PLA2G4E, PLA2G4F, PLA2G5, PLA2G6, PLA2G7, PLAAT3, PLAAT4, PLAC8, PLAUR, PLB1, PLCD1, PLD1, PLD2, PLD3, PLD4, PLEKHA7, PLEKHF2, PLOD2, PLP1, PLPP1, PLPP2, PLPP3, PLPP4, PLPP5, PLXNA2, PNMT, PNPLA6, PNPLA7, POLD4, PPIE, PPM1A, PPP1R1B, PRAP1, PRDX6, PRELP, PRKCD, PRSS12, PRSS23, PRSS3, PRXL2B, PSEN1, PSEN2, PSENEN, PSG1, PSG11, PSG4, PSRC1, PTDSS1, PTDSS2, PTGDS, PTGES, PTGES2, PTGES3, PTGIS, PTGS1, PTGS2, PTHLH, PTPN18, PTPRD, PTPRH, PTPRO, PTPRR, RAB11FIP1, RAB25, RABEP1, RASSF4, RBM47, RCAN1, RECQL5, REG4, REV1, RFK, RGS13, RHOC, RHOF, RHOG, RHPN2, RIGI, RIOK3, RND3, RNF103, RNF152, RNF157, RNF43, ROPN1L, RPL21, RPS27A, RUBCNL, S100A14, SAC3D1, SACK1H, SAT1, SCN2B, SCNN1A, SDCBP2, SEC23A, SELENOI, SEMA6D, SERINC2, SERPINA12, SERPINE2, SERTAD4, SFN, SFTPB, SGCD, SGK1, SGK2, SGPP2, SHROOM1, SIRT6, SLC17A4, SLC1A1, SLC1A2, SLC20A2, SLC22A5, SLC25A23, SLC25A25, SLC26A2, SLC26A3, SLC2A1, SLC30A10, SLC36A1, SLC38A4, SLC3A1, SLC40A1, SLC49A4, SLC6A19, SLC6A8, SLC9A1, SLC9A2, SLCO3A1, SLIT2, SLPI, SMAD3, SMPD1, SMPDL3A, SOAT1, SORBS2, SOX17, SOX4, SOX9, SP1, SPATS2L, SPC25, SPINK1, SPINT1, SPINT2, SPRED2, SRI, SRPRB, ST14, ST3GAL3, STBD1, STX3, SYTL5, TACC1, TAT, TAX1BP3, TBC1D1, TBC1D32, TBXAS1, TCF7L2, TCN2, TEAD2, TENT5A, TESK2, TEX11, TFF1, TFF3, TH, THBS1, TICAM1, TINAG, TJP3, TLR3, TMC4, TMEM120A, TMEM182, TMEM37, TMEM50B, TMEM54, TMPRSS2, TMPRSS4, TNFAIP8, TNFRSF19, TNFRSF21, TNFSF10, TNKS2, TOP2A, TP53INP1, TP53INP2, TPD52, TPK1, TPO, TRANK1, TRIM31, TRIM5, TRPV3, TSPAN1, TSPAN13, TSPAN3, TSPAN8, TST, TYR, TYRP1, UACA, UBA52, UBB, UBC, UGCG, UGP2, UPP1, USH1C, USP2, UTRN, VAMP8, VASP, VDR, VEGFA, VIL1, VILL, VIPR1, WHRN, XIAP, XRN1, YPEL1, ZNF141, ZNF219, ZNF273, ZNF493, ZNF626, ZNF678, ZNF680, ZNF714, ZNF85, ZNF92, ZNF93
Column: 41467_2026_72800_MOESM6_ESM.xlsx-CMS_SIGNATURE_CLASSIFIER-Unnamed_1

Genes (1046): A2M, ABAT, ABCA6, ABTB2, ACAN, ACTB, ACTG1, ACTG2, ACTN1, ACVRL1, ADAM10, ADAM12, ADAM15, ADAM17, ADAM19, ADAM8, ADAM9, ADAMTS1, ADAMTS13, ADAMTS14, ADAMTS16, ADAMTS18, ADAMTS2, ADAMTS3, ADAMTS4, ADAMTS5, ADAMTS8, ADAMTS9, ADCY7, ADGRA2, ADIPOR2, ADORA2A, ADRA2A, ADRA2B, ADRA2C, ADTRP, AFAP1L1, AGER, AGRN, AIF1, AJAP1, AJUBA, AK3, AKAP1, AKAP10, ALOX12, ALOX15, ALOX5, ALOX5AP, ANO6, ANXA1, ANXA2, ANXA5, ANXA6, ANXA8, AOAH, AOC3, AP3B1, APBB1IP, APCDD1, APCS, APOE, APOH, APP, ARFGEF1, ARHGAP15, ARHGAP24, ARHGAP28, ARHGAP35, ARHGDIB, ARHGEF19, ARHGEF4, ARHGEF6, ARNT2, ARRB1, ARRB2, ASPN, ASRGL1, ATP8B4, AXIN2, AXL, B4GALT1, BCAN, BCL2, BCL2A1, BEX1, BEX2, BGN, BIN2, BLK, BLOC1S3, BLOC1S4, BMP1, BMP10, BMP2, BMP4, BMP7, BSG, BTK, C1GALT1C1, C1QA, C1QB, C1QBP, C1QC, C1QTNF1, C1R, C1S, C2, C3, C3AR1, C4A, C4B, C4BPA, C4BPB, C4B_2, C5, C5AR1, C5AR2, C6, C6orf89, C7, C8A, C8B, C8G, C9, CADM4, CAP2, CAPN1, CAPN10, CAPN11, CAPN12, CAPN13, CAPN14, CAPN15, CAPN2, CAPN3, CAPN5, CAPN6, CAPN7, CAPN8, CAPN9, CAPNS1, CAPNS2, CAPZA1, CAPZA2, CAPZB, CARMIL1, CARMIL2, CASK, CASP1, CASP3, CAST, CAV1, CAV3, CBX5, CCDC69, CCL5, CCM2L, CCN1, CCN4, CCR1, CCR7, CD109, CD14, CD151, CD163, CD177, CD19, CD2, CD200, CD247, CD248, CD27, CD300A, CD302, CD33, CD34, CD36, CD37, CD3D, CD40, CD40LG, CD44, CD46, CD47, CD48, CD52, CD53, CD55, CD59, CD69, CD74, CD81, CD86, CD9, CD93, CDC42, CDH1, CDH11, CDH2, CDH3, CDH5, CEACAM1, CEACAM6, CEACAM8, CELA2A, CELSR1, CENPF, CEP112, CFB, CFD, CFH, CFHR1, CFHR2, CFHR3, CFHR4, CFHR5, CFI, CFLAR, CFP, CH25H, CILP, CLASP1, CLASP2, CLDN1, CLDN19, CLDN3, CLDN4, CLEC1B, CLEC2B, CLEC4A, CLEC7A, CLIC1, CLU, CMA1, COL10A1, COL11A1, COL11A2, COL12A1, COL13A1, COL14A1, COL15A1, COL16A1, COL17A1, COL18A1, COL19A1, COL1A1, COL1A2, COL20A1, COL21A1, COL22A1, COL23A1, COL24A1, COL25A1, COL26A1, COL27A1, COL28A1, COL2A1, COL3A1, COL4A1, COL4A2, COL4A3, COL4A4, COL4A5, COL4A6, COL5A1, COL5A2, COL5A3, COL6A1, COL6A2, COL6A3, COL6A5, COL6A6, COL7A1, COL8A1, COL8A2, COL9A1, COL9A2, COL9A3, COLEC10, COLEC11, COLGALT1, COLGALT2, COMP, CORO1A, CORO1B, COX7A1, CPB2, CPN1, CPN2, CR1, CR2, CRK, CRP, CRTAP, CSF1R, CSRP1, CST7, CSTA, CTRB1, CTRB2, CTSB, CTSD, CTSG, CTSK, CTSL, CTSS, CTSV, CX3CL1, CXCL12, CXCL14, CXCL9, CXCR4, CYBB, CYP2E1, CYP4F11, CYP4F2, DAG1, DCBLD2, DCN, DDR1, DDR2, DGKA, DGKB, DGKD, DGKE, DGKG, DGKH, DGKI, DGKK, DGKQ, DGKZ, DIO2, DLGAP1, DMD, DMP1, DMTN, DOCK1, DOCK11, DOCK2, DOCK6, DOCK8, DOCK9, DRD5, DSP, DSPP, DST, DTL, DTNBP1, DUOX1, DUOX2, DUSP10, DYNC2H1, DYSF, ECM2, EDIL3, EDN1, EDNRA, EFEMP1, EFEMP2, EGFL6, EGFR, EHD1, EHD2, EHD3, ELANE, ELK3, ELN, EMCN, EMILIN1, EMILIN2, EMILIN3, EMP3, ENPEP, ENPP2, ENPP4, ENTPD1, ENTPD2, EPB41L4B, EPHA4, EPHB2, EPHB3, EPPK1, ERBB2, ERBB3, EREG, ERG, ETS1, EVI2B, EVPL, EVPLL, F10, F11, F11R, F12, F13A1, F13B, F2, F2R, F2RL1, F2RL2, F2RL3, F3, F5, F7, F8, F9, FAP, FASLG, FBLN1, FBLN2, FBLN5, FBN1, FBN2, FBN3, FCER1G, FCGR2A, FCGR2B, FCN1, FCN2, FCN3, FER1L5, FERMT3, FGA, FGB, FGF1, FGF10, FGF2, FGFR1OP2, FGFR2, FGFR4, FGG, FGL2, FGR, FIBP, FLI1, FLNA, FLT1, FLT4, FMNL2, FMO1, FN1, FOXA2, FOXC1, FOXC2, FOXF1, FPR1, FRZB, FSTL1, FYB1, FYN, FZD6, FZD7, GAS6, GATA1, GATA2, GATA3, GATA4, GATA5, GATA6, GBP1, GBP2, GGCX, GIMAP4, GIMAP5, GIMAP6, GJA1, GLI3, GLRX, GMFG, GMIP, GNA11, GNA12, GNA13, GNA14, GNA15, GNAQ, GNAS, GNB1, GNG2, GNLY, GP1BA, GP1BB, GP5, GP6, GP9, GPR4, GPR65, GPX1, GRAMD1A, GREM1, GRHL3, GRK4, GSN, GZMB, GZMH, GZMK, GZMM, H3-3A, H3-3B, H3C1, H3C10, H3C11, H3C12, H3C13, H3C14, H3C15, H3C2, H3C3, H3C4, H3C6, H3C7, H3C8, HBB, HBD, HBE1, HBEGF, HBG1, HBG2, HCK, HCLS1, HDAC1, HDAC2, HDC, HEPH, HGF, HGFAC, HIF1A, HLA-B, HLA-DMA, HLA-DPA1, HLA-DPB1, HLA-DRA, HLA-E, HLA-F, HLA-G, HMG20B, HMGCR, HMOX1, HNF4A, HPS4, HPS5, HPS6, HPSE, HRAS, HRG, HSPB1, HSPG2, IBSP, ICAM1, ICAM2, ICAM3, ICAM4, ICAM5, IFI30, IFNA1, IFNA10, IFNA13, IFNA14, IFNA16, IFNA17, IFNA2, IFNA21, IFNA4, IFNA5, IFNA6, IFNA7, IFNA8, IFNB1, IGF1, IGF1R, IGFBP4, IGSF6, IKZF1, IL10RA, IL17RD, IL18R1, IL18RAP, IL1A, IL1B, IL24, IL2RB, IL2RG, IL32, IL4R, IL6, IL7R, ILK, INS, INSL3, IRF1, IRF2, IRF8, ISLR, ITGA1, ITGA10, ITGA11, ITGA2, ITGA2B, ITGA3, ITGA4, ITGA5, ITGA6, ITGA7, ITGA8, ITGA9, ITGAD, ITGAE, ITGAL, ITGAM, ITGAV, ITGAX, ITGB1, ITGB2, ITGB3, ITGB5, ITGB6, ITGB7, ITGB8, ITGBL1, ITIH3, ITIH5, ITK, ITM2A, ITPK1, ITPR1, ITPR2, ITPR3, JAK2, JAM2, JAM3, JAML, JMJD1C, KANK1, KCNJ8, KDM1A, KDR, KIF12, KIF26B, KLHL13, KLKB1, KLRB1, KLRK1, KNG1, KRT1, KRT6A, LACRT, LAIR1, LAPTM5, LCK, LCP2, LDB2, LDHB, LGALS9, LGR5, LIFR, LILRB1, LILRB2, LMAN1, LMOD1, LNPK, LOC102723407, LOX, LPXN, LRRC15, LRRC32, LSP1, LST1, LTB, LUM, LY86, LY96, LYN, LYZ, MACF1, MADCAM1, MAF, MAFB, MAFF, MAFG, MAFK, MAP3K5, MAPK1, MAPK3, MASP1, MASP2, MBL2, MCAM, MDFIC, MERTK, METAP1, MFAP5, MFN2, MFSD1, MIA3, MICAL1, MMP12, MMP2, MMP3, MMRN1, MNDA, MPIG6B, MPL, MPP3, MRTFA, MS4A4A, MS4A6A, MSN, MSR1, MSX2, MTOR, MXRA5, MYH10, MYH9, MYL12A, MYL9, MYLK, MYO1F, MYOF, MYOZ1, NCF2, NCF4, NCKAP1L, NDNF, NF1, NFE2, NFE2L2, NFKBIA, NKG7, NLRP6, NME8, NOG, NOS3, NOTCH2, NOTCH4, NOX4, NPNT, NRG1, OCLN, ODAM, OLFML1, OLFML2B, OPRM1, P2RX1, P2RX2, P2RX3, P2RX4, P2RX5, P2RX6, P2RX7, P2RY1, P2RY12, P2RY14, PABPC4, PAFAH2, PAK1, PAPPA, PAPSS2, PCDH12, PDCD10, PDE2A, PDGFA, PDGFB, PDGFRA, PDGFRB, PDPK1, PDPN, PEAR1, PECAM1, PF4, PF4V1, PGF, PHF21A, PHLDB2, PIK3CA, PIK3CB, PIK3CG, PIK3R1, PIK3R5, PIK3R6, PIMREG, PITPNC1, PLA2G4A, PLAT, PLAU, PLAUR, PLCG2, PLEC, PLEK, PLET1, PLG, PLP1, PLPP3, PLPPR4, PLSCR1, PLXDC1, PLXNC1, POFUT3, POSTN, PPARA, PPARD, PPL, PPP3CA, PRCP, PRDX2, PRELP, PRF1, PRKACA, PRKACB, PRKACG, PRKAR1A, PRKAR1B, PRKAR2A, PRKAR2B, PRKCA, PRKCB, PRKCD, PRKCE, PRKCG, PRKCH, PRKCQ, PRKG1, PROC, PROCR, PROS1, PROZ, PRSS56, PRTN3, PSRC1, PSTPIP1, PTEN, PTGER2, PTGER3, PTGER4, PTGIS, PTHLH, PTK2, PTK7, PTPN11, PTPN6, PTPRC, PTPRCAP, PTPRE, PTPRO, PVRIG, RAB27A, RAB3A, RAB5A, RABGAP1L, RAC1, RAC2, RAD51B, RAD51C, RAF1, RAMP3, RAP2B, RARRES2, RASGRP3, RASSF2, RASSF4, RBSN, RCOR1, REG1A, REG3A, REG3G, RGS1, RGS4, RHOA, RHOC, RHOG, RHOH, RNASE6, RNF157, RREB1, RSAD2, RUNX1T1, S100A8, S100A9, SAA1, SAMHD1, SAMSN1, SCARB1, SCN2B, SCRIB, SCUBE1, SCUBE2, SDC1, SDC4, SELL, SELP, SELPLG, SERPINA1, SERPINA10, SERPINA5, SERPINB2, SERPINC1, SERPIND1, SERPINE1, SERPINE2, SERPINF2, SERPING1, SERTAD4, SFRP4, SGCD, SH2B1, SH2B2, SH2B3, SH2D1A, SHH, SIGLEC1, SLA, SLC11A1, SLC12A2, SLC1A2, SLC38A4, SLC4A1, SLC7A11, SLCO3A1, SLIT2, SMAD2, SMAD3, SMAD4, SMOC2, SNAI1, SNAI2, SOAT1, SORBS2, SOX4, SP140, SPARC, SPON1, SPON2, SPP1, SPRR3, SRC, SRF, SRGN, SRSF6, ST3GAL3, STXBP1, STXBP3, SULF1, SYK, SYT11, SYT7, SYTL4, TACC1, TAP1, TBXA2R, TCF21, TCIRG1, TEAD2, TEC, TENM4, TFEC, TFPI, TFPI2, TGFB1, TGFB2, TGFB3, TGFBR1, TGFBR2, THBD, THBS1, THBS2, TIMP1, TLN1, TLR2, TLR4, TLR7, TMEFF2, TMEM182, TNC, TNF, TNFAIP3, TNFRSF12A, TNFRSF19, TNFRSF1B, TNFSF4, TNN, TOR1A, TPM1, TPP1, TPST2, TRAF3IP3, TRAT1, TREML1, TRIM72, TRPC3, TRPC6, TRPC7, TSPAN32, TSPAN8, TWIST1, TWIST2, TXK, TYRO3, TYROBP, UBASH3B, USF1, UTRN, VANGL2, VAV1, VAV2, VAV3, VCAM1, VCL, VEGFA, VEGFB, VEGFC, VEGFD, VIL1, VIM, VKORC1, VNN2, VPS45, VSIG4, VTN, VWF, WAS, WFDC1, WIPF1, WNT2, WNT3A, WNT4, WNT5A, WNT5B, WNT7A, XBP1, YWHAZ, ZAP70, ZEB1, ZEB2, ZFPM1, ZFPM2, ZNF141, ZNF273, ZNF423, ZNF493, ZNF626, ZNF678, ZNF680, ZNF714, ZNF85, ZNF92, ZNF93
Column: 41467_2026_72800_MOESM6_ESM.xlsx-CMS_SIGNATURE_CLASSIFIER-Unnamed_6

Paper: PMC13184283
